Paper: PMC10597444 (part 3 of 4)
Gene lists read by software from the paper's tables and supplementary files (Rummagene). Names were converted to human gene symbols, whatever the organism studied; row order is not kept.

Column: atv-43-2143-s003.xlsx-atlas_marker-gene
Genes (2194): AAK1, ABCB1, ABCF1, ABHD17A, ABI1, ABI3, ABLIM1, ABRACL, ACAA2, ACADVL, ACAP1, ACAT2, ACOT7, ACP1, ACTB, ACTG1, ACTL6A, ACTN4, ACTR2, ACTR3, ACYP1, ADA, ADAM10, ADAM8, ADD1, ADD3, ADGRE5, ADGRG1, ADH1B, ADH5, ADIRF, ADISSP, ADRB2, ADRM1, ADSS2, AGO2, AGTRAP, AHNAK, AHSA1, AIF1, AIP, AKAP13, AKAP9, AKNA, AKR1A1, AKR1C3, AKR7A2, AKT1, ALG13, ALG5, ALKBH7, ALOX5AP, ALYREF, AMD1, ANAPC11, ANAPC15, ANAPC5, ANKRD12, ANKRD28, ANKRD37, ANP32A, ANP32B, ANP32E, ANTKMT, ANXA1, ANXA2, ANXA5, ANXA6, AOAH, AP1M1, AP2M1, AP2S1, AP3M2, APH1A, APIP, APLP2, APMAP, APOBEC3C, APOBEC3G, APOBEC3H, APOD, APOE, APOL6, AQP3, ARCN1, AREG, ARF1, ARF4, ARF5, ARF6, ARGLU1, ARHGAP11A, ARHGAP15, ARHGAP26, ARHGAP30, ARHGAP9, ARHGDIA, ARHGDIB, ARHGEF1, ARHGEF3, ARID5B, ARIH1, ARL2, ARL4A, ARL4C, ARL5B, ARL6IP1, ARL6IP4, ARL6IP5, ARL6IP6, ARLN, ARPC1B, ARPC2, ARPC3, ARPC4, ARPC5, ARPC5L, ARPP19, ARRB2, ASCL2, ASF1B, ASH1L, ASPM, ATAD2, ATAD5, ATF3, ATG101, ATG3, ATL3, ATM, ATOX1, ATP1B3, ATP2B4, ATP5F1A, ATP5F1B, ATP5F1C, ATP5F1D, ATP5IF1, ATP5MC1, ATP5MC2, ATP5MC3, ATP5ME, ATP5MF, ATP5MG, ATP5MJ, ATP5MK, ATP5PB, ATP5PD, ATP5PF, ATP5PO, ATP6V0B, ATP6V0D1, ATP6V0E1, ATP6V1F, ATXN10, AURKAIP1, AURKB, AUTS2, B2M, B3GNT7, B4GALT1, BABAM1, BAD, BANF1, BARD1, BAX, BAZ1B, BBLN, BCAP29, BCAS2, BCL11B, BCL2L12, BCL7B, BCL7C, BHLHE40, BID, BIN1, BIN2, BIRC2, BIRC3, BIRC5, BLOC1S1, BLOC1S6, BLVRB, BOLA3, BPGM, BRAF, BRCA1, BRCA2, BRD2, BRD7, BRI3, BRI3BP, BRK1, BSG, BST2, BTBD6, BTF3, BTG1, BTG2, BTN3A1, BTN3A2, BUB3, BUD31, BZW1, BZW2, C12orf57, C12orf75, C1D, C1QBP, C1R, C1S, C1orf122, C1orf162, C1orf21, C1orf56, C21orf58, C3, C7, C9orf78, CACYBP, CALM1, CALM2, CALM3, CALR, CALU, CAMK4, CANX, CAP1, CAPG, CAPN2, CAPNS1, CAPZA1, CAPZB, CARD16, CARHSP1, CASP1, CASP3, CASP4, CAST, CBFB, CBLB, CBX1, CBX3, CBX5, CCDC107, CCDC124, CCDC167, CCDC28B, CCDC34, CCDC69, CCDC80, CCDC85B, CCDC88C, CCL3, CCL3L1, CCL4, CCL4L2, CCL5, CCND2, CCND3, CCNH, CCNI, CCPG1, CCR7, CCT2, CCT3, CCT4, CCT5, CCT6A, CCT7, CCT8, CD160, CD164, CD2, CD226, CD247, CD27, CD28, CD2BP2, CD300A, CD320, CD38, CD3D, CD3E, CD3G, CD4, CD40LG, CD44, CD46, CD47, CD48, CD52, CD53, CD55, CD6, CD63, CD69, CD7, CD74, CD81, CD84, CD8A, CD8B, CD96, CD99, CDC14A, CDC20, CDC25B, CDC42, CDC42EP3, CDC42SE1, CDC45, CDCA3, CDCA4, CDCA5, CDCA7, CDCA8, CDK1, CDK13, CDK2AP2, CDK4, CDK5RAP2, CDK6, CDKN1B, CDKN2A, CDKN2C, CDKN2D, CDKN3, CDT1, CDV3, CEBPB, CEBPD, CELF2, CEMIP2, CENPA, CENPE, CENPF, CENPH, CENPK, CENPM, CENPN, CENPU, CENPW, CENPX, CEP55, CEP57, CEP78, CERS2, CFD, CFL1, CFLAR, CHAF1A, CHCHD1, CHCHD2, CHCHD3, CHCHD5, CHD1, CHD2, CHD4, CHEK1, CHMP1B, CHMP2A, CHMP4A, CHORDC1, CHRAC1, CHST12, CIAO2A, CIAO2B, CIB1, CIRBP, CISD1, CISD2, CISD3, CITED2, CKAP2, CKAP2L, CKAP5, CKLF, CKS1B, CKS2, CLDND1, CLEC2B, CLEC2D, CLIC1, CLIC3, CLK1, CLSPN, CLTA, CLTB, CLTC, CLU, CMC1, CMC2, CMSS1, CMTM6, CNBP, CNOT6L, CNOT9, CNPY2, CNPY3, COA4, COL1A2, COL3A1, COL6A1, COL6A2, COMMD1, COMMD4, COMMD6, COMMD7, COMMD8, COMT, COMTD1, COPB2, COPE, COPRS, COPS3, COPS9, COPZ1, CORO1A, CORO1B, COTL1, COX17, COX20, COX4I1, COX5A, COX5B, COX6A1, COX6B1, COX6C, COX7A2, COX7B, COX7C, COX8A, COXFA4, CPNE1, CPNE3, CRBN, CRELD2, CREM, CRIP1, CRTAM, CRYBG1, CSK, CSNK2B, CSRNP1, CST3, CST7, CTBP1, CTBP2, CTNNAL1, CTNNB1, CTNNBIP1, CTSC, CTSD, CTSS, CTSW, CTSZ, CWC15, CX3CR1, CXCR4, CXCR6, CYB561D2, CYB5A, CYB5B, CYBA, CYC1, CYCS, CYFIP2, CYLD, CYRIB, CYTH1, DAZAP1, DBF4, DBI, DBNL, DCAF7, DCK, DCN, DCP2, DCPS, DCTN2, DCTN3, DCTN6, DCTPP1, DCUN1D5, DCXR, DDB2, DDIT3, DDIT4, DDT, DDX17, DDX39A, DDX3X, DDX3Y, DDX5, DDX50, DDX6, DECR1, DEDD2, DEK, DENND2D, DERA, DERL1, DESI2, DGCR6L, DGKA, DGKZ, DGUOK, DHFR, DHRS3, DHRS7, DIAPH1, DIP2A, DKC1, DLGAP5, DMAC1, DNAJA1, DNAJA4, DNAJB1, DNAJB11, DNAJB14, DNAJB4, DNAJB6, DNAJB9, DNAJC1, DNAJC15, DNAJC3, DNAJC8, DNAJC9, DNMT1, DNPH1, DNTTIP2, DOK2, DPM2, DPT, DPY30, DRAP1, DSTN, DTHD1, DTYMK, DUSP1, DUSP2, DUSP23, DUSP5, DUT, DYNC2I2, DYNLL1, DYNLT2B, E2F1, EBNA1BP2, EBP, ECH1, ECHS1, ECI1, ECT2, EEF1A1, EEF1B2, EEF1D, EEF1E1, EEF2, EFHD2, EGR1, EID1, EIF1, EIF1AX, EIF2AK1, EIF2S1, EIF2S2, EIF2S3, EIF3A, EIF3B, EIF3D, EIF3E, EIF3F, EIF3G, EIF3H, EIF3I, EIF3J, EIF3K, EIF3L, EIF4A1, EIF4A2, EIF4A3, EIF4B, EIF4EBP2, EIF4H, EIF5, EIF5A, EIF6, ELAVL1, ELF1, ELL2, ELOB, ELOC, ELP5, ELP6, EMD, EML4, EMP3, ENC1, ENO1, ENSA, ENY2, EPRS1, ERBIN, ERCC1, ERH, ERICH1, ERN1, ETFA, ETFB, ETHE1, EVI2A, EVL, EWSR1, EXOSC3, EXOSC8, EZH2, EZR, F2R, FABP4, FABP5, FAM107B, FAM111A, FAM133B, FAM177A1, FAM53C, FANCA, FANCI, FAU, FBL, FBLN1, FBLN2, FBXO5, FBXW5, FCER1G, FCGR3A, FCGRT, FCMR, FCRL6, FDFT1, FDPS, FDX1, FEN1, FERMT3, FGFBP2, FGFR1OP2, FGL2, FH, FIBP, FKBP1A, FKBP2, FKBP3, FKBP4, FKBP5, FLNA, FLOT1, FMNL1, FN1, FNBP4, FOS, FOSB, FOSL2, FOXO1, FOXP1, FRG1, FRYL, FTH1, FTL, FUNDC2, FUS, FXYD5, FYB1, G3BP2, G6PD, GABARAPL1, GADD45A, GADD45B, GADD45GIP1, GANAB, GAPDH, GATAD2A, GCC2, GCHFR, GCLM, GDI2, GET3, GFUS, GGCT, GGH, GHITM, GIMAP1, GIMAP4, GIMAP7, GINS2, GK5, GLIPR1, GLIPR2, GLRX, GLRX3, GLRX5, GLUL, GMFG, GMNN, GMPS, GNAI2, GNAI3, GNAS, GNB2, GNG2, GNG5, GNLY, GNPTAB, GOLGA4, GPAA1, GPATCH8, GPBP1, GPN3, GPR171, GPR183, GPR65, GPX3, GPX4, GRHPR, GRK2, GSN, GSTO1, GSTP1, GTF2A2, GTF2B, GTF3A, GTF3C1, GTF3C6, GTSE1, GUK1, GUSB, GYPC, GZMA, GZMB, GZMH, GZMK, GZMM, H1-10, H1-2, H1-3, H1-4, H1-5, H2AC20, H2AJ, H2AX, H2AZ1, H2AZ2, H3-3A, H3-3B, H4C3, HACD3, HADH, HADHA, HAPSTR1, HAT1, HAUS1, HAVCR2, HAX1, HCFC1R1, HCLS1, HCST, HDAC1, HDAC2, HDDC2, HDGF, HELLS, HELZ, HERPUD1, HIGD1A, HIGD2A, HIKESHI, HINT1, HINT2, HIPK1, HIPK2, HIRIP3, HLA-A, HLA-B, HLA-C, HLA-DMA, HLA-DPA1, HLA-DPB1, HLA-DQA1, HLA-DQB1, HLA-DRA, HLA-DRB1, HLA-E, HLA-F, HLTF, HMGA1, HMGB1, HMGB2, HMGB3, HMGN1, HMGN2, HMGN3, HMMR, HNRNPA1, HNRNPA2B1, HNRNPA3, HNRNPAB, HNRNPC, HNRNPD, HNRNPF, HNRNPH1, HNRNPK, HNRNPM, HNRNPR, HNRNPU, HNRNPUL1, HOPX, HP1BP3, HPF1, HPGD, HPRT1, HRAS, HSBP1, HSD17B10, HSH2D, HSP90AA1, HSP90AB1, HSP90B1, HSPA1A, HSPA1B, HSPA4, HSPA5, HSPA6, HSPA8, HSPA9, HSPB1, HSPD1, HSPE1, HSPH1, HTATSF1, IAH1, ICAM2, ICAM3, ID2, IDH2, IDI1, IDS, IER2, IER3IP1, IER5, IER5L, IFI16, IFI27L1, IFI27L2, IFITM1, IFITM2, IFITM3, IFNG, IFNGR1, IFRD1, IFT25, IGBP1, IGF2R, IGFBP4, IGFBP5, IGFBP6, IGFBP7, IK, IKBIP, IKZF1, IKZF3, IL18R1, IL2RB, IL2RG, IL32, IL6ST, IL7R, ILF2, ILF3, ILK, ILKAP, IMMP1L, IMMT, IMP3, IMPDH2, INPP4A, INPP4B, INPP5D, INTS6, IQGAP1, IQGAP2, IRAK1, IRF1, IRF2, IRF2BPL, IRF3, IRF4, IRF8, ISG15, ISG20, ISG20L2, ITGA4, ITGAE, ITGAL, ITGAM, ITGB1, ITGB1BP1, ITGB2, ITGB3BP, ITGB7, ITK, ITM2A, ITM2B, ITM2C, ITPA, IVNS1ABP, JAK1, JMJD6, JMY, JOSD1, JOSD2, JPT1, JTB, JUN, JUNB, JUND, KDELR2, KDM6B, KGD4, KHDRBS1, KHSRP, KIF11, KIF15, KIF20B, KIF22, KIF23, KIFC1, KLF13, KLF2, KLF3, KLF6, KLF9, KLRB1, KLRC1, KLRC2, KLRD1, KLRF1, KLRG1, KMT2A, KMT2C, KNL1, KNTC1, KPNA2, KPNB1, KRT10, KXD1, LAG3, LAGE3, LAIR2, LAMTOR1, LAMTOR2, LAMTOR5, LAP3, LAPTM4A, LARP7, LASP1, LAT2, LBR, LCP1, LDHA, LDHB, LDLRAP1, LEF1, LEPROTL1, LGALS1, LGALS3, LIG1, LIMD2, LITAF, LMAN1, LMAN2, LMF2, LMNA, LMNB1, LMO4, LNPEP, LPCAT1, LPGAT1, LPIN1, LRIF1, LRPAP1, LRR1, LRRC59, LRRFIP1, LSM1, LSM2, LSM3, LSM4, LSM5, LSM6, LSM7, LSP1, LTB, LTBP4, LUC7L3, LUM, LY6E, LYAR, LYN, LYRM2, LYST, MACF1, MACROH2A1, MAD2L1, MAD2L2, MAF, MAFF, MAGOH, MAGOHB, MAL, MAML2, MANF, MAP2K2, MAP3K8, MAPK1, MAPRE1, MAPRE2, MARCKSL1, MAT2A, MAT2B, MATK, MAZ, MBNL1, MBP, MCL1, MCM2, MCM3, MCM4, MCM5, MCM6, MCM7, MCRIP1, MCTP2, MCTS1, MCUB, MCUR1, MDH1, MDH2, MDM4, MEA1, MED10, MED30, METRNL, METTL23, METTL26, MFAP4, MGAT4A, MGP, MGST1, MICOS10, MICOS13, MIDN, MIEN1, MIF, MIS18A, MIS18BP1, MKI67, MLEC, MLLT6, MMP2, MND1, MOB1A, MORC3, MORF4L2, MPC1, MPC2, MPG, MPHOSPH8, MPHOSPH9, MPST, MRPL1, MRPL11, MRPL12, MRPL13, MRPL14, MRPL15, MRPL16, MRPL17, MRPL18, MRPL20, MRPL22, MRPL23, MRPL27, MRPL28, MRPL34, MRPL36, MRPL37, MRPL40, MRPL41, MRPL47, MRPL51, MRPL52, MRPL54, MRPL55, MRPL57, MRPL9, MRPS11, MRPS12, MRPS15, MRPS16, MRPS18C, MRPS21, MRPS26, MRPS34, MRPS6, MRTO4, MSH2, MSH6, MSN, MT-ATP6, MT-ATP8, MT-CO1, MT-CO2, MT-CO3, MT-CYB, MT-ND1, MT-ND2, MT-ND3, MT-ND4, MT-ND4L, MT-ND5, MT1E, MT1F, MT1G, MT1X, MT2A, MTCH1, MTCH2, MTHFD1, MTHFD2, MTPN, MTX1, MVD, MXD1, MXD3, MXD4, MYADM, MYBL1, MYBL2, MYDGF, MYL12A, MYL12B, MYL6, MYO1F, MYO1G, MYOM2, MZT1, MZT2A, MZT2B, N4BP2L2, NAA10, NAA20, NAA38, NAA50, NABP1, NABP2, NACA, NAP1L1, NASP, NCAM1, NCAPD2, NCAPD3, NCAPG, NCAPG2, NCAPH2, NCKAP1L, NCOR2, NCR1, NCR3, NDC80, NDFIP1, NDUFA1, NDUFA11, NDUFA12, NDUFA13, NDUFA2, NDUFA6, NDUFA7, NDUFA9, NDUFAB1, NDUFAF3, NDUFAF8, NDUFB1, NDUFB10, NDUFB11, NDUFB2, NDUFB3, NDUFB4, NDUFB6, NDUFB7, NDUFB8, NDUFB9, NDUFC2, NDUFS2, NDUFS3, NDUFS6, NDUFS7, NDUFS8, NDUFV1, NDUFV2, NEDD8, NEDD9, NELFCD, NELFE, NENF, NEU1, NFATC2, NFATC2IP, NFATC3, NFE2L2, NFIL3, NFKB1, NFKBIA, NFKBID, NFKBIZ, NHERF1, NHP2, NIBAN1, NIT2, NKG7, NKTR, NME1, NME3, NONO, NOP10, NOP53, NOP56, NOSIP, NPM1, NR3C1, NR4A1, NR4A2, NR4A3, NRBF2, NRM, NSA2, NSD2, NSMCE3, NSUN6, NT5C, NTAN1, NUB1, NUCB1, NUCB2, NUCKS1, NUCLEOLIN, NUDC, NUDCD2, NUDT1, NUDT21, NUF2, NUP210, NUP62, NUPR1, NUSAP1, NUTF2, NXT1, OAZ1, ODC1, ODF2L, OFD1, OGA, OGT, OLA1, ORAI1, ORC6, OSER1, OSGEP, OSTC, OSTF1, OTULIN, OTULINL, OXNAD1, P2RY8, P4HB, PA2G4, PABPC1, PAFAH1B3, PAG1, PAICS, PAIP2, PAQR4, PARK7, PARP1, PARP14, PARP8, PAXX, PBDC1, PBRM1, PBXIP1, PCBP1, PCBP2, PCLAF, PCMT1, PCMTD1, PCNA, PCNT, PCNX1, PCSK7, PDAP1, PDCD10, PDCD4, PDCD5, PDCD6, PDCL3, PDE3B, PDE4B, PDE4D, PDE7A, PDGFD, PDIA3, PDIA6, PDZD11, PER1, PFDN2, PFDN5, PFKFB3, PFN1, PGAM1, PGK1, PGLS, PGP, PHACTR4, PHB1, PHB2, PHF19, PHF20, PHF20L1, PHF3, PHF5A, PHIP, PHLDA1, PHPT1, PIK3IP1, PIK3R1, PIM3, PIN1, PIP4K2A, PITPNA, PITPNC1, PKM, PKMYT1, PKN1, PLAAT3, PLAAT4, PLAC8, PLAC9, PLEK, PLEKHA2, PLEKHJ1, PLGRKT, PLIN2, PLP2, PLTP, PMAIP1, PMF1, PMM1, PMVK, PNISR, PNKD, PNN, PNRC2, POLD2, POLE3, POLE4, POLR1F, POLR2E, POLR2G, POLR2H, POLR2I, POLR2J, POLR2K, POLR2L, POLR3GL, POLR3K, POMP, POP4, POP7, PPA1, PPDPF, PPIA, PPIB, PPIH, PPM1G, PPP1CA, PPP1CB, PPP1R10, PPP1R14B, PPP1R15A, PPP1R18, PPP1R2, PPP1R7, PPP2R5A, PPP2R5C, PPP4C, PPP6R1, PRC1, PRDM1, PRDX1, PRDX2, PRDX3, PRDX4, PRDX5, PRDX6, PRELID1, PREX1, PRF1, PRIM2, PRKACB, PRKAR1A, PRKCA, PRKCB, PRKCH, PRKDC, PRMT1, PRMT2, PRMT9, PRP4K, PRPF38B, PRPS1, PRPSAP1, PRR13, PRR5, PRSS23, PSAP, PSIP1, PSMA1, PSMA2, PSMA3, PSMA4, PSMA5, PSMA7, PSMB1, PSMB10, PSMB2, PSMB3, PSMB4, PSMB6, PSMB7, PSMB8, PSMB9, PSMC1, PSMC3, PSMC4, PSMC5, PSMD1, PSMD11, PSMD13, PSMD14, PSMD2, PSMD3, PSMD4, PSMD7, PSMD8, PSMD9, PSME1, PSME2, PSMG1, PSMG2, PSTPIP1, PTBP1, PTGDR, PTGDS, PTGER2, PTGER4, PTGES3, PTMA, PTMS, PTN, PTP4A1, PTP4A2, PTPN12, PTPN18, PTPN22, PTPN4, PTPN6, PTPN7, PTPRA, PTPRC, PTPRE, PTRHD1, PTTG1, PUF60, PURA, PWP1, PXMP2, PXN, PYCARD, PYHIN1, PYURF, RAB11FIP1, RAB14, RAB21, RAB27A, RAB29, RAB2A, RAB5C, RAB5IF, RAB7A, RAB8A, RAB8B, RAB9A, RABAC1, RABEP1, RABL6, RAC1, RAC2, RACGAP1, RACK1, RAD21, RAD23A, RAD51AP1, RAD51C, RALA, RALGAPA1, RALY, RAN, RANBP1, RANBP2, RANGAP1, RAP1B, RAP1GDS1, RAP2A, RAP2B, RAPGEF1, RASA2, RASA3, RASAL3, RASGEF1B, RASGRP2, RASSF1, RASSF5, RBBP4, RBBP7, RBBP8, RBCK1, RBL1, RBL2, RBM17, RBM3, RBM38, RBM42, RBM8A, RBPJ, RBX1, RCAN3, RCC2, RCN2, RDX, RECQL, REL, RER1, RESF1, RFC1, RFC2, RFC3, RFC4, RGCC, RGS1, RGS10, RGS19, RGS2, RHEB, RHOA, RHOC, RHOG, RHOH, RIOK3, RIPOR2, RNASEH2B, RNASEH2C, RNASET2, RNF115, RNF125, RNF149, RNF166, RNF167, RNF168, RNF181, RNF19A, RNF213, RNF44, RNF7, RNH1, RNPS1, RO60, ROCK1, ROMO1, RORA, RPA1, RPA2, RPA3, RPAP2, RPL10, RPL10A, RPL11, RPL12, RPL13, RPL13A, RPL14, RPL15, RPL17, RPL18, RPL18A, RPL19, RPL21, RPL22, RPL22L1, RPL23, RPL23A, RPL24, RPL26, RPL26L1, RPL27, RPL27A, RPL28, RPL29, RPL3, RPL30, RPL31, RPL32, RPL34, RPL35, RPL35A, RPL36, RPL36A, RPL37, RPL37A, RPL38, RPL39, RPL39L, RPL4, RPL41, RPL5, RPL6, RPL7, RPL7A, RPL8, RPL9, RPLP0, RPLP1, RPLP2, RPN2, RPP30, RPS10, RPS11, RPS12, RPS13, RPS14, RPS15, RPS15A, RPS16, RPS17, RPS18, RPS19, RPS19BP1, RPS2, RPS20, RPS21, RPS23, RPS24, RPS25, RPS26, RPS27, RPS27A, RPS27L, RPS28, RPS29, RPS3, RPS3A, RPS4X, RPS4Y1, RPS5, RPS6, RPS7, RPS8, RPS9, RPSA, RRBP1, RRM1, RRM2, RRP36, RRP7A, RSBN1L, RSL1D1, RSL24D1, RTCB, RTF2, RTN3, RTN4, RTRAF, RUNX3, RUVBL1, RWDD1, RWDD4, S100A10, S100A11, S100A4, S100A6, S100A9, S1PR4, S1PR5, SAC3D1, SAE1, SAMD1, SAMD3, SAMD9, SAMD9L, SAMHD1, SAMSN1, SAP18, SAR1A, SARAF, SAT1, SATB1, SBDS, SC5D, SCAF11, SCAMP2, SCAND1, SCCPDH, SCP2, SDCBP, SDF2, SDF2L1, SDF4, SDHD, SEC11A, SEC11C, SEC14L1, SEC61B, SEC61G, SELENOH, SELENOK, SELENOM, SELENOP, SELENOS, SELENOT, SELENOW, SELL, SELPLG, SEM1, SEMA4D, SEPHS1, SERBP1, SERF2, SERINC5, SERP1, SERPINB1, SERPINB6, SERPINB9, SERPINF1, SERPING1, SERTAD1, SESN3, SET, SETX, SF1, SF3A2, SF3B2, SF3B5, SF3B6, SFT2D1, SGO1, SGO2, SH2D1A, SH2D2A, SH3BGRL3, SH3BP1, SH3BP5, SH3GLB1, SH3GLB2, SH3KBP1, SH3YL1, SIGIRR, SIPA1, SIRAL2, SIRT2, SIRT7, SIVA1, SKA2, SKAP2, SKIL, SLA, SLBP, SLC15A4, SLC16A3, SLC1A5, SLC20A1, SLC25A11, SLC25A3, SLC25A39, SLC25A5, SLC25A6, SLC2A3, SLC2A4RG, SLC30A1, SLC5A3, SLFN13, SLFN5, SLIRP, SLU7, SMAP2, SMARCA2, SMARCB1, SMC1A, SMC2, SMC3, SMC4, SMCHD1, SMDT1, SMIM19, SMS, SNF8, SNRK, SNRNP25, SNRNP40, SNRNP70, SNRPA, SNRPA1, SNRPB, SNRPB2, SNRPC, SNRPD1, SNRPD2, SNRPD3, SNRPE, SNRPF, SNRPG, SNU13, SNX10, SNX3, SNX5, SOCS1, SOCS3, SOD1, SON, SORL1, SPAG7, SPARCL1, SPC25, SPCS2, SPCS3, SPN, SPOCK2, SPON2, SPPL2A, SPRY1, SPTY2D1, SQOR, SQSTM1, SRA1, SRGN, SRI, SRM, SRP14, SRP19, SRP72, SRP9, SRPK1, SRPK2, SRRM1, SRRM2, SRSF10, SRSF11, SRSF2, SRSF3, SRSF5, SRSF7, SRSF9, SSBP1, SSBP3, SSBP4, SSH2, SSNA1, SSRP1, ST13, STAG2, STARD3NL, STAT3, STAT4, STIP1, STK10, STK17A, STK26, STK38, STK4, STMN1, STMP1, STOML2, STRAP, STX11, STX8, SUB1, SUCLG1, SUGP2, SUMO1, SUMO2, SUMO3, SUN2, SUPT16H, SUPT4H1, SUZ12, SVBP, SVIP, SYAP1, SYF2, SYNE1, SYNE2, SYNGR1, SYNRG, SYTL1, SYTL3, TACC3, TADA3, TAF10, TAF15, TAF1B, TAF1D, TAF7, TAGAP, TAGLN2, TALDO1, TAMALIN, TAOK3, TAP1, TAPBP, TBCB, TBX21, TC2N, TCEA1, TCF19, TCF25, TCF7, TCIRG1, TCP1, TDG, TEDC1, TENT5C, TERF1, TERF2IP, TES, TESC, TEX264, TEX30, TFAM, TFDP1, TFDP2, TGFB1, TGFBR2, TGFBR3, TGIF1, TGOLN2, THEM4, THEMIS, THOC6, THOC7, THRAP3, TIGIT, TIMCC, TIMM10, TIMM13, TIMM8B, TIMP1, TIMP2, TIMP3, TIPARP, TIPRL, TK1, TKT, TLE5, TLK1, TLN1, TMBIM4, TMBIM6, TMCO1, TMED3, TMED9, TMEM106C, TMEM109, TMEM123, TMEM126A, TMEM126B, TMEM141, TMEM160, TMEM179B, TMEM18, TMEM208, TMEM238, TMEM243, TMEM258, TMEM50A, TMEM9B, TMIGD2, TMPO, TMSB10, TMSB4X, TMX1, TNF, TNFAIP3, TNFRSF18, TNFRSF1B, TNFSF14, TNFSF8, TOB1, TOMM20, TOMM22, TOMM40, TOMM5, TOMM7, TOP1, TOP2A, TOPBP1, TPGS2, TPI1, TPM3, TPM4, TPR, TPRKB, TPST2, TPT1, TPX2, TRA2A, TRA2B, TRABD2A, TRAF3IP3, TRAPPC1, TRAPPC10, TRAPPC2B, TRAPPC2L, TRAT1, TRIAP1, TRIM28, TRIR, TRNAU1AP, TROAP, TSC22D2, TSC22D3, TSEN54, TSHZ2, TSPAN14, TSPAN32, TSPYL2, TTC38, TTC39C, TTF2, TUBA1A, TUBA1B, TUBA1C, TUBA4A, TUBB, TUBB4B, TUFM, TUT4, TWF2, TXK, TXN, TXN2, TXNDC12, TXNDC17, TXNIP, TXNL4A, TYMS, TYROBP, UBA2, UBA52, UBALD2, UBB, UBC, UBE2A, UBE2C, UBE2D3, UBE2E3, UBE2F, UBE2I, UBE2L3, UBE2L6, UBE2M, UBE2N, UBE2S, UBE2T, UBE2V2, UBL5, UBN1, UBXN4, UCHL5, UCP2, UFD1, UGP2, UHMK1, UHRF1, UNC50, UPF2, UPP1, UQCC2, UQCC3, UQCR10, UQCR11, UQCRB, UQCRC1, UQCRFS1, UQCRH, UQCRQ, USB1, USP1, USP14, USP15, USP16, USP34, USP36, UTP11, UTRN, UXT, VAMP2, VAMP8, VASP, VAV3, VBP1, VCL, VCP, VDAC1, VDAC2, VDAC3, VIM, VMA21, VPS25, VPS26C, VPS29, VPS37B, VPS4B, VRK1, WAS, WDR1, WDR54, WDR76, WDR83OS, XBP1, XCL1, XCL2, XPO1, XRCC5, XRCC6, XRN2, YBX1, YEATS4, YME1L1, YPEL3, YPEL5, YWHAB, YWHAE, YWHAH, YWHAQ, YWHAZ, YY1, ZAP70, ZBTB1, ZBTB16, ZBTB38, ZBTB7A, ZC3H12A, ZC3H15, ZC3HAV1, ZCRB1, ZDHHC12, ZEB2, ZFAND2A, ZFAND2B, ZFAND5, ZFP36, ZFP36L1, ZFP36L2, ZNF207, ZNF276, ZNF292, ZNF331, ZNF644, ZNF706, ZNF800, ZNF831, ZNHIT1, ZNRD2, ZRANB2, ZWINT, ZYX
